Paper: PMC9226140
Source: Rummagene, which extracts columns of genes from supplementary tables. Genes are given as human symbols even where the study used another organism, and not in the table's order.

Column: uxac044_suppl_supplementary_table_s1.docx-0-Additional_table_List_of_genetic_screening_loci_of_PD_group_3
Caption: 48 SNPs associated with PD pathogenesis by retrieving PD-related genes in the GWAS study (**Supplementary Table**)  Click here for additional data file
Genes (24): TMEM229B, BST1, MAPT, CYP1A1, MTX1, FBXO7, CFAP298, PACRG, SLC45A3, BCL2, DNAJC6, GMIP, GPNMB, MTHFR, SIPA1L2, TNFRSF9, STK39, RIT2, SUMF2, GIGYF2, MCCC1, BCKDK, TBK1, CCDC142

Column: uxac044_suppl_supplementary_table_s1.docx-0-Additional_table_List_of_genetic_screening_loci_of_PD_group_7
Caption: 48 SNPs associated with PD pathogenesis by retrieving PD-related genes in the GWAS study (**Supplementary Table**)  Click here for additional data file
Genes (15): PPFIA4, LRRK2, HLA-DQB1, SDHB, FAS, EIF2B5, SCAF4, SNCA, ASH1L, ACTA2, SLC16A8, FAM47E, VPS35, UBOX5, ACAD11
